Gene lists read by software from the paper's tables and supplementary files (Rummagene). Names were converted to human gene symbols, whatever the organism studied; row order is not kept.

Genes (8): C3, C4A, C6, C7, CD1A, CD2, CYRIB, SLC25A5
Column: ijms-25-11095.nxml-Table_1-LOI

Paper: PMC11507577
